Paper: PMC13685461
Gene lists read by software from the paper's tables and supplementary files (Rummagene). Names were converted to human gene symbols, whatever the organism studied; row order is not kept.

Column: mmc1.docx-8-Primers; mmc1.docx-9-Primers
Genes (6): MAP1LC3B, CCL2, BAX, BCL2, IL6, GAPDH
